Paper: PMC5434184
Gene lists read by software from the paper's tables and supplementary files (Rummagene). Names were converted to human gene symbols, whatever the organism studied; row order is not kept.

Column: BRB3-7-e00678-s007.xlsx-Orig_Common_with_New-ingene
Caption: Click here for additional data file
Genes (162): ABCG2 ACVR1C ADAMTS12 ADCY1 ADCY8 ADD2 AFTPH AGBL1 ANKRD17 ANKRD27 ARHGAP29 ARID1A ASH1L ATP1A4 ATP9B ATXN1 BCL11A BTG1 C5orf24 CD36 CDC42BPA CEP78 CES5A CFAP161 CFAP52 CITED2 CLCN5 CLSTN2 CNTN5 CNTNAP2 COL14A1 COMMD1 COX7B2 CPQ CREB5 CSE1L CTNNA2 CYP27A1 DACH1 DACH2 DDX5 DHRS2 DHX15 DLEC1 DTNA FAM133B FBXO33 FHIT GALNT17 GDA GOLM2 GPC5 GPHN GRB10 HCN1 HDLBP HIC1 HIPK1 HLF HNRNPA2B1 HNRNPU HPSE2 IPO7 KATNAL1 KCNB1 KCNH1 KCNH7 KCNIP4 KCNJ6 KCNU1 KHDRBS1 KIAA1549 KIF18A LANCL3 LHX5 LMBR1 LRBA LRP1B LSAMP LTBP1 MBD5 MRTFB MTA1 MTF2 MTSS1 MYO6 NID2 NME8 NOTCH2 NRG3 OLA1 OOSP2 OR4C11 PACRG PCM1 PDE8B PDHA1 PHF3 PHLPP1 PIK3C2B PKP2 PLGRKT PNN PRKCA PRKCQ PRKG1 PTH2R PUM1 RAB12 RAB14 RALGPS1 RANBP9 RB1 RBM43 RERE RIGI RPS6KA5 RSRC2 RXRG RYBP SCFD2 SDHAF4 SEMA3C SERINC1 SGCD SGCZ SKA1 SLC25A24 SLC4A4 SLC5A12 SMAP1 SMARCA2 SNTG2 SNX1 SRSF1 SSH2 STIM2 SYBU SYN2 SYT1 TAB3 TBC1D1 TCF4 TET2 TEX11 TMC3 TMEM67 TNFSF13B TNPO1 TPST1 TRA2B TRRAP TSHZ2 TSPAN2 TUBGCP3 UBR1 VAPA VRK2 WAC XPO1 YKT6 ZFP36L2

Column: BRB3-7-e00678-s007.xlsx-Orig_Diff_from_New-ingene
Caption: Click here for additional data file
Genes (316): AAMDC ACLY ADAM12 ADAMTS12 ADAMTS20 ADAMTS6 ADCY6 ADD3 ADGRV1 ADIPOR2 AEBP2 AGO1 AHCYL1 AHCYL2 ALDH1A1 ALG14 ANKRD40 AP1AR APP ARGLU1 ARID2 ARIH1 ATP10B ATP2B1 ATP5F1B ATP5MC3 ATRX ATXN7L3B BAHD1 BCL11A BMP6 BRCA1 C12orf57 C6orf118 CA10 CALM3 CALU CAMK4 CAPZB CCT2 CCT4 CCT8 CD47 CDC20B CDC40 CDC42SE2 CDH11 CDH13 CDH7 CDK17 CELF1 CELF2 CFAP77 CFHR3 CHD4 CHD8 CHMP4B CHMP7 CHODL CLTC CNBP CNOT2 CNOT6 COPS2 CORO1C COX8A CSMD3 CTCF CTNNA3 CUL3 CWH43 DAZAP2 DCC DDX10 DDX17 DDX5 DIPK2A DLG2 DLG3 DNAJA2 DPP6 DRC11 DYNC2H1 DYNLL2 DYRK1A EFCAB3 EFNA5 EIF1B EIF3D EIF4G1 ELOVL5 EMP3 EPC1 ERC2 ERG ETNK1 ETV6 EXOC6 EZH2 F13A1 FAF1 FAM117A FAM169A FAM20B FAR1 FBXO33 FBXW2 FEM1B FHIT FMN2 FRAS1 FRYL FUBP1 FUT8 G3BP2 GAP43 GGNBP2 GLG1 GNAI2 GNB2 GNGT1 GPBP1 GPR158 GRID2 GRK2 GRSF1 GSE1 GSPT1 H2AX HAPSTR1 HAT1 HDAC9 HERPUD1 HMGCR HOXA5 HOXA9 HP1BP3 HSD17B11 IGIP IKZF2 IL19 IPMK ITGA9 KDM4B KHDC4 KHDRBS2 KIT KLHL1 KPNA1 KRTCAP2 LMO2 LMO4 LPP LUC7L3 MACROD2 MAFG MAGED1 MAML3 MAP3K1 MASP2 MBNL1 MCC ME1 MECOM MIPOL1 MME MNT MPO MPP7 MSL2 MTF2 MTMR3 MYLK MYO1C NAA10 NAP1L4 NCKAP1L NCOA6 NDUFA6 NDUFA8 NDUFB6 NDUFV1 NEK1 NMNAT2 NSD1 NUBPL NUP153 NUP85 OPHN1 ORMDL3 PARD3B PCCB PDCD10 PDS5A PFDN6 PGCKA1 PGP PKHD1 PLD5 PLEKHH2 POLD1 POLR2K PPARD PPM1G PPP1CC PPP1R12A PPP2CA PPP3CA PPP3CB PRDM16 PRKG1 PRPF38B PSD3 PSMA5 PSMB5 PTPN12 PTPN14 PTPRD PTPRM PUM2 PURA R3HDM1 RAB3IP RACK1 RBBP6 RER1 RFX7 RGS9 RIGI RNF130 RPGR RPL18 RPS11 RPS5 RPS6KA3 RSBN1 RTN4 SAT1 SCAMP1 SEC11C SEC62 SETD7 SF3B1 SH3GL2 SKAP2 SLC25A4 SLC25A43 SLC38A2 SLC9A9 SLCO3A1 SNX2 SNX4 SOCS7 SOX4 SPAG17 SPOCK3 SPTBN1 SRPK2 SSBP2 STAU2 STIM2 STK32B STMN1 SUMF1 SUMO3 SYT1 TAF4 TAPT1 TASP1 TBC1D1 TBCK TBL1XR1 TCF12 THOC1 THOC2 TM9SF3 TMPO TOMM70 TRA2B TRIM9 TRIP12 TSHZ2 TSPAN14 TSPAN3 TTC17 TTL UBAP2L UBE2B UBE2H UBE2Z UBN1 UBQLN2 USP19 USP25 USP47 USP6NL USP7 VEZF1 VIM VIRMA WAC WASL WRNIP1 XPO7 XYLT1 YTHDF3 YWHAG ZC3H7A ZFAND3 ZFC3H1 ZMYND11 ZNF367 ZNF521 ZNF740 ZNF875 ZZZ3

Column: BRB3-7-e00678-s006.xlsx-KNR_and_Novel_L1_Gene_Lists-Control_Only_-_KNR_L1s
Caption: Click here for additional data file
Genes (30): ADCY5 APPBP2 CADM2 CDC20B CNTNAP4 COMMD1 CTNNA3 EPHA6 ETS1 FAM120C FER GPR158 HIVEP3 IDE KIF13B KLHL1 LRP1B MAGI3 MECOM MSRB3 NETO1 NOD1 ROR2 RSRC1 SCMH1 SGCD SSBP2 SYNCRIP UGT3A2 URB1

Column: BRB3-7-e00678-s006.xlsx-KNR_and_Novel_L1_Gene_Lists-Cocaine_Only_-_KNR_L1s
Caption: Click here for additional data file
Genes (47): ADARB2 ADGRV1 AFG1L APBB2 ARHGAP24 ARHGAP6 ASIC2 CADPS2 CERKL CTNNA3 CTNND2 DDX10 DNAJC3 DSC1 ELP4 ERBB4 ERC2 GALC HIVEP3 IL1RAPL2 IL21R ITPR2 JAK2 LRRC52 MACROD2 MAML3 MGMT MGST2 NRL PDE4B PKHD1L1 PLEKHH2 PTPRN2 PTPRR RARB RYR3 SBF2 SCEL SCFD1 SDK1 SORCS1 SRGAP2 SYT9 TMEM74 TTLL9 ZFAND3 ZNF622

Column: BRB3-7-e00678-s006.xlsx-KNR_and_Novel_L1_Gene_Lists-Control_and_Cocaine_Overlap_-_KNR_L1s
Caption: Click here for additional data file
Genes (172): ABCG2 ABLIM2 ADAM10 ADAM12 ADAMTS12 ADRA1B AGBL4 ALK ANK2 API5 ARHGAP15 ASIC2 ATP10B ATRX AUH AUTS2 BCL2L2-PABPN1 BHLHE40 BMP6 BNC2 C6orf118 CADM2 CALCR CDC40 CDCA2 CDH4 CDH7 CDK14 CFAP20DC CFAP77 CLNK CLTCL1 CNTN4 COL24A1 CREB5 CTNNA2 CTNNA3 CTNND2 DAB1 DCC DCDC1 DDX10 DGKH DLG2 DNER DPP6 DPYD DRC11 EFCAB5 ERC2 EVC2 F13A1 F5 FAF1 FAM169A FBXO33 FDCSP FHIT FSTL4 GLCCI1 GLIS3 GLRA3 GPHN GPR158 GRIK1 GRIK2 HECW1 HFM1 HIVEP3 HSD17B11 IMMP2L KCNH5 KCNQ5 KDM4B KDSR KIAA0319L KIF16B KLHL3 KRT76 KSR2 LMNTD1 LPP LRP1B LRRC4C LRRIQ1 MAP3K9 MCC ME1 MECOM MED12L MINDY4 MIPOL1 MTOR MYLK MYO10 MYOT NCOA1 NEDD4 NEK1 NF1 NHSL2 NIPAL3 NPAS3 NRCAM NUP153 OPA1 OPCML OPHN1 PABPN1 PAPPA2 PARD3B PGAP1 PGCKA1 PHACTR1 PLCXD3 PLD5 PNPLA3 PON1 PON3 PPARD PPP2R2A PPP2R2B PRKCA PRKCE PRKG1 PRKN PRPSAP2 PSMA1 PTPN13 PTPRD RAD51B RALYL RAPGEF4 RBFOX1 RCAN2 RIGI ROBO1 RORA RTL4 RTTN SCN5A SEMA6D SGCD SKAP2 SLC22A15 SLC9A9 SPANXA1 SPIRE1 STAMBP SUMF1 SYT1 TASP1 TBC1D1 TBCK TDRD5 TENM1 TNKS TOPAZ1 TRDN TRIM9 TRMO TRPC5 TSHZ2 TTL UBE2H UNC5D USP25 WDR11 WDR72 ZDHHC14 ZMAT4 ZNF385D

Column: BRB3-7-e00678-s006.xlsx-KNR_and_Novel_L1_Gene_Lists-Control_Only_-_Novel_L1s
Caption: Click here for additional data file
Genes (72): ADAMTS12 ALCAM ALDH1A1 ANKRD45 ARFGEF2 ATP1A4 BHLHE40 C12orf56 CFAP161 CLSTN2 CTNNA3 CYP27A1 DENND1A DHRS2 DOCK2 DTNA EIF4E EXOC1 EYS FOXM1 GSPT1 HECW2 HPSE2 IGF2BP2 KCNB1 KCNH1 KDM4C KIF18A LRMDA LRRC39 LSG1 MTSS1 MYO16 MYO6 MYRIP NALF1 NLN NRG1 NSL1 NUP98 PACRG PDHA1 PEX1 PIK3C2B PKP2 PLPP3 PPARGC1A PPP1CA RAB12 RAD9A RBM43 RNF130 RPS6KA5 RXRG SCFD2 SEPTIN9 SERINC1 SOD1 ST6GALNAC3 STX3 SYT1 TAB3 TLE4 TMC3 TMEM132B TRRAP TSHZ2 TTC6 TTLL9 TUBGCP3 VRK2 ZNF385D

Column: BRB3-7-e00678-s006.xlsx-KNR_and_Novel_L1_Gene_Lists-Cocaine_Only_-_Novel_L1s
Caption: Click here for additional data file
Genes (82): ACVR1C ADCY1 ADCY3 ADD2 AGBL1 ANKRD27 ATG12 AVL9 BRCA1 CDH7 CFAP52 COL12A1 COL14A1 COL4A4 CSE1L CSTL1 CTNND2 CXCL9 DACH2 DENND1A DLEC1 DLG2 ESR1 ETFA FAM184B FBXW7 FPGT-TNNI3K FRMD4A FUT8 GABRA3 GALNT17 GRIK1 GRM7 HIC1 INSR IQGAP2 KAZALD1 KCNH8 KCNU1 KIAA0319L LHX5 LINGO2 LRRC7 MYO10 NBEA NCOA1 NF1 NIP7 NME8 NOTCH2 PARD3 PHF14 PPM1E PRKCA PRKCQ PRKG1 PRKN PRPSAP2 PTPRD PTS RALGPS1 REPS2 RIGI RTN4IP1 SDHAF4 SLC36A4 SLC5A12 SPIDR SRBD1 STK10 SYBU TCF7L1 TET2 TNNI3K TRIO TRPC3 TSPAN2 TTC13 TTC28 USP24 ZFAND3 ZFHX3

Column: BRB3-7-e00678-s006.xlsx-KNR_and_Novel_L1_Gene_Lists-Control_and_Cocaine_Overlap_-_Novel_L1s
Caption: Click here for additional data file
Genes (205): ABCG2 ADAM19 ADAMTS12 ADCY8 AFTPH AGBL1 ANKRD17 ARHGAP29 ARID1A ARID2 ASH1L ATP2C2 ATP9B ATXN1 BCL11A BNC2 BRCA1 BTG1 C10orf120 C5orf24 CAP2 CAV1 CAV2 CD109 CD36 CDC42BPA CDH17 CEP78 CES5A CITED2 CLCN5 CLTCL1 CMYA5 CNBP CNTN5 CNTNAP2 COL6A6 COMMD1 COX7B2 CPQ CREB5 CTBP1 CTNNA2 CTNNA3 CTNND2 CYFIP2 DACH1 DCDC1 DCN DDX5 DDX60L DGKH DHX15 DRC1 EBF1 EIF4G2 EPHA3 FAF1 FAM120C FAM133B FBXL17 FBXO33 FHIT FXR2 GDA GNB1 GOLM2 GPC5 GPHN GRB10 HCN1 HDLBP HIPK1 HLF HNRNPA2B1 HNRNPM HNRNPU HSD17B11 IFT20 IPO7 KATNAL1 KCMF1 KCNH7 KCNIP4 KCNJ6 KCNU1 KHDRBS1 KIAA1549 KIF13B KIF1B KMT2C LAMC1 LANCL3 LIPC LMBR1 LRBA LRP1B LSAMP LTBP1 MBD5 MECP2 MEIS1 MPDU1 MRTFB MSL2 MTA1 MTDH MTF2 MYCBP2 MYCN NEB NFAT5 NID2 NLGN1 NRG3 OLA1 OOSP2 OR4C11 OSBPL9 PAIP2 PALM2AKAP2 PAPOLA PCM1 PDE1A PDE7B PDE8B PHF3 PHLPP1 PITPNM2 PLGRKT PNN PPP6R3 PRKG1 PRSS50 PRTG PSD3 PTBP2 PTH2R PTK2 PUM1 RAB14 RANBP9 RAPGEF2 RB1 RBFOX1 RERE RGS3 RHBDL2 RIGI RNF130 RSRC2 RTTN RYBP SCFD2 SEMA3C SGCD SGCZ SH3GL2 SKA1 SLC23A1 SLC25A24 SLC4A4 SMAP1 SMARCA2 SMIM13 SNTG2 SNX1 SPIRE1 SRSF1 SSH2 STIM2 STXBP1 STXBP5L SYN2 SYNPR TAB2 TAB3 TAF1A TBC1D1 TCEA1 TCF4 TEX11 THADA THSD7B TLN2 TM9SF3 TMEM67 TMEM97 TMPRSS15 TNFSF13B TNPO1 TOP2B TPST1 TRA2B UBE2B UBE2E2 UBR1 ULK4 UNC13B VAPA WAC XPO1 YKT6 ZCCHC2 ZFP36L2

Column: BRB3-7-e00678-s005.xlsx-Present_in_Original_Analysis-ingene
Caption: Click here for additional data file
Genes (48): ADCY1 AKT1 ALK ATP1B1 ATP5MC1 ATXN1 BCL2 CFL1 CTCF DAB1 DACH2 DDR2 DYRK1A FYN G3BP2 GALNT17 GAP43 GNGT1 GRM5 HIPK3 KLHL1 MACROD2 MAP2K2 MAPK14 MASP2 MET NEK1 NOTCH2 NR3C1 PICALM PIK3CA PRKCA PTEN PTH2R RAB14 RGS7 RIGI SNX1 SPIDR SPTBN1 SYBU SYCE1L TBC1D1 TBCK TET2 UBE2B VAMP3 VAPA
